Paper: PMC7872387
Gene lists read by software from the paper's tables and supplementary files (Rummagene). Names were converted to human gene symbols, whatever the organism studied; row order is not kept.

Column: media-1.xlsx-12-KeyDrivers-Key_Driver_Ensembl_Genes
Caption: version of Coronavirus disease 2019 (COVID-19) that symptomatically overlaps CFS to a significant degree (**Supplemental Table-1**)  1-Covid-CFSCommonSymptoms2-StudySummary3-ClinicalWorkupQuestionnaire4-Fukuda5-Signautures6-Modules7-ModuleDiseaseEnrichment8-ModuleGOAnnotations9-ModuleMSigHallmarkAnnotations10-ModuleMSigC7Annotations11-BayesianNetwork12-KeyDrivers13-SignatureRefenences
Genes (872): AAK1, ABCC10, ABCD4, ABLIM1, ABR, ACAD9, ACAP3, ACLY, ACSL1, ACSL4, ACTN1, ADAR, ADSL, AFF3, AFF4, AGO1, AGO4, AHCYL2, AHNAK, AK2, AKNA, AKT2, AKT3, ALDH1A2, ALDOA, ALG13, ANAPC4, ANK1, ANKLE2, ANKMY1, ANKRD11, ANKRD49, ANKRD50, ANKRD52, ANKZF1, ANPEP, ANXA11, AP1M1, AP1S2, AP2A2, APBB1, APPL2, AQP9, AR, ARAP1, ARFGEF2, ARHGAP25, ARHGAP26, ARHGAP27, ARHGEF1, ARHGEF12, ARHGEF3, ARHGEF9, ARID1A, ARID3A, ARID4A, ARPC3, ARPC4, ASB1, ASCC2, ATG16L2, ATMIN, ATP5F1A, ATP5MC2, ATP5PB, ATP6V0B, ATP6V1B2, ATP7A, ATP8B1, ATP8B2, ATR, ATRX, ATXN2L, ATXN7L1, AURKA, B2M, BANK1, BCL11B, BCL2L1, BCLAF1, BDP1, BEST1, BIRC6, BLTP3B, BMS1, BNIP3L, BRD2, BRD4, BRD9, BRF1, BRWD3, BUB3, C1orf21, C5AR1, CABIN1, CACUL1, CAMK2G, CAMK4, CAPN10, CARD11, CASP8AP2, CBL, CCDC142, CCDC88C, CCDC91, CCNC, CCND2, CCNL2, CCR7, CD22, CD226, CD46, CD6, CDC16, CDC34, CDC42BPA, CDK10, CELF2, CENATAC, CEP128, CEP250, CEP290, CEP350, CEP57, CHD4, CHD6, CHMP7, CHPF2, CIITA, CISD2, CLASP2, CLC, CLEC2D, CLINT1, CLK1, CLNS1A, CLSTN1, CMIP, CMTM6, CNOT6L, CNPPD1, COMMD8, COP1, COPG1, COPS8, COX4I1, COX6C, COX7A2, COX7B, CPSF6, CRBN, CSAD, CSF1R, CSF2RB, CSF3R, CSNK1D, CSNK1G3, CSNK2A2, CSTA, CTBP1, CUL9, CXXC1, CYB5R4, CYBB, CYCS, CYRIB, DAZAP1, DCAF1, DCAF16, DCAF17, DCAF5, DCAF7, DCP2, DCUN1D1, DDB1, DDOST, DDX56, DENND11, DENND3, DENND4A, DGKD, DGKZ, DHX30, DHX36, DIDO1, DIS3L2, DLG1, DMTN, DNAH1, DNAJB14, DNAJB9, DNAJC10, DOCK2, DOCK5, DOK3, DOP1A, DPF2, DPYSL2, DUS1L, DYNC1H1, DYRK2, DYSF, E4F1, EDF1, EEF1A1, EEF1B2, EEIG1, EFTUD2, EGLN1, EHBP1, EHMT2, EIF3E, EIF3G, EIF3I, EIF4A2, EIF4B, EIF4EBP2, ELAC2, ELAVL1, ELL, ELP2, EMC1, EMC10, EPB41, EPB42, EPRS1, ERC1, ERCC5, ERGIC2, ESYT1, ETS1, ETV6, EVL, EXOSC2, FAAP100, FAM219B, FAM78A, FBXL3, FBXL5, FBXO25, FCAR, FCGR2A, FCGRT, FCMR, FCRL1, FGD2, FGFR1OP2, FKBP8, FMNL1, FNBP4, FNIP1, FOXK1, FOXP1, FPGS, FRY, FTO, FUBP1, FURIN, FUS, FYCO1, FYN, FZD1, G2E3, GALNS, GANAB, GBF1, GCA, GCNT4, GEMIN4, GGA2, GIGYF1, GLG1, GLI1, GLIPR2, GLOD4, GLRX5, GLUD1, GMIP, GMPR, GNAI2, GNAZ, GOT2, GPAA1, GPATCH8, GPBP1, GPS1, GRK3, GTF3C1, GTF3C3, HDC, HEATR1, HEATR5B, HELZ2, HEMK1, HERC5, HIGD1A, HMGCR, HNRNPA1, HNRNPA3, HNRNPH1, HPS4, HRH4, HSPA9, HUWE1, IBTK, IFIT3, IFNGR2, IGF2R, IKZF1, IL17RA, IL27RA, IL6R, ILF2, ILF3, IMPDH1, INTS10, IPO5, IPO7, IPO9, IRAK3, IRF5, IRF8, ITFG2, ITGB2, ITPKB, JADE2, JAK1, JMJD1C, JPT1, JRK, KANSL2, KANSL3, KCNH7, KDM2B, KDM6A, KHDC4, KIAA0232, KIF13A, KIF15, KIF20B, KIF21A, KIF22, KLF12, KLF13, KLF7, KLHL21, KLRD1, KMT2D, KNL1, KPNA5, KRIT1, L3MBTL1, LAMP1, LAMP2, LATS1, LCOR, LCP1, LDLRAP1, LENG8, LETMD1, LIMK2, LITAF, LONP1, LRBA, LRCH3, LRIG2, LRP1, LRP10, LRPPRC, LRRC14, LRRK2, LSP1, LUC7L, LUC7L3, LY9, LY96, LYN, LYST, LZTR1, MADD, MAFB, MAML1, MAP3K11, MAP3K3, MAPK14, MBD3, MBOAT7, MBTPS1, MBTPS2, MCF2L, MCM3, MCM3AP, MDN1, MED14, MED15, MESD, METTL3, MFAP3L, MGA, MIER3, MIMS2, MKLN1, MMS19, MOB2, MOB3A, MORC2, MPP1, MPRIP, MRPL20, MRPL3, MRPL35, MRPS14, MRPS25, MRPS5, MRTFB, MSI2, MSL1, MSN, MTA2, MTOR, MTR, MTX3, MUC5B, MUC6, MX2, MXD1, MXD4, MXI1, MYBL1, MYH9, MYNN, MYO1F, MYO9A, MYO9B, MYRF, NAA15, NAA25, NABP1, NADK, NAGA, NAMPT, NAT10, NBEAL2, NCBP1, NCF2, NCF4, NCOA1, NCOA2, NCOR1, NDUFA1, NDUFA10, NELFB, NEU4, NFAM1, NFATC2, NIBAN3, NIPAL3, NISCH, NLRC3, NMD3, NOP58, NPM1, NSD1, NUCLEOLIN, NUFIP2, NUMB, NUP133, NUP155, NUP160, NUP188, NUP210, NUP54, NUP85, NUSAP1, OAS2, OBSCN, OGA, OGFOD1, ORMDL1, OSBPL2, OTUD3, OXNAD1, PACS1, PACS2, PAK2, PAN2, PAQR8, PARP1, PARP9, PAXBP1, PBRM1, PCID2, PCNX3, PCSK7, PDCD10, PDCD11, PDCD2, PDE12, PFDN5, PFKL, PHF14, PHIP, PHLPP2, PHRF1, PI4KA, PIBF1, PIEZO1, PIK3CA, PIK3CD, PINK1, PIP4K2A, PKD1, PLCG1, PLRG1, PLXNB2, PNISR, PNPLA8, POFUT4, POGK, POLG, POLR1A, POLR1E, POLR2A, POLR3A, POLR3E, POT1, POU2AF1, PPIA, PPP1R12A, PPP1R3B, PPP2R2A, PPP2R2B, PRCP, PRF1, PRKACB, PRKAR2B, PRKCD, PRKCH, PRMT7, PRP4K, PRPF38B, PRPF39, PRPF40A, PRPF8, PRRC2A, PSAP, PSMA5, PSMD14, PSTPIP1, PTBP3, PTCD3, PTDSS1, PTGS1, PTPN6, PTPRA, PTPRCAP, PTPRE, PUF60, PWP2, QARS1, QPCT, R3HDM1, RABGGTB, RACK1, RAF1, RALGAPB, RANBP10, RANBP6, RARA, RASA1, RASA3, RASAL3, RASGRP1, RASSF4, RBM10, RBM12, RBM14, RBM39, RBMX, RC3H1, RCAN3, RELT, REPS2, RFTN1, RHOH, RIN2, RNF10, RNF149, RNF213, RNF24, RNF4, RNH1, RORA, RP2, RPAIN, RPAP1, RPL13, RPL13A, RPL18, RPL19, RPL23, RPL24, RPL26, RPL3, RPL31, RPL34, RPL35, RPL36, RPL5, RPL6, RPL7, RPL7A, RPS15A, RPS21, RPS24, RPS25, RPS27, RPS29, RPS3A, RPS5, RPS6, RPS6KA1, RPS7, RPUSD4, RRBP1, RRM2B, RRP8, RSL24D1, RSRC2, RTTN, RUNX3, S1PR5, SAMD3, SAMD4B, SART3, SBDS, SBF1, SCRIB, SDAD1, SDCBP, SEC16A, SEC24C, SEC61A1, SELENOH, SEPTIN1, SEPTIN9, SERPINA1, SETD5, SETDB2, SFI1, SFPQ, SFSWAP, SFXN1, SGSM2, SH2B3, SH2D1B, SH3BGRL2, SH3BP2, SHLD2, SHOC2, SHPRH, SIGIRR, SIGLEC8, SIK2, SIPA1L3, SKIC8, SLC12A6, SLC19A1, SLC1A5, SLC22A4, SLC25A39, SLC25A45, SLC27A4, SLC38A1, SLC39A10, SLC43A2, SLC44A2, SLC4A1, SLC4A7, SLC6A6, SLC7A7, SLCO3A1, SMC5, SMPD3, SMYD2, SNRNP40, SNRNP70, SNX17, SOCS4, SORL1, SOS2, SP110, SP3, SPAG9, SPECC1, SPON2, SPOPL, SPTA1, SPTAN1, SPTBN1, SRCAP, SRRM1, SRRT, SRSF10, SRSF11, SRSF7, SSH1, SSRP1, ST6GAL1, STAT2, STAT3, STAT4, STIL, STK10, STRBP, STRN, STX3, SUSD3, SUZ12, SWAP70, SYNCRIP, SZT2, TAOK1, TAOK2, TASOR2, TATDN2, TBC1D15, TBK1, TBX21, TCERG1, TCF12, TCF20, TCF7, TECPR2, TESPA1, TET2, TEX10, TEX264, TFEC, TGFBI, TGFBR3, THOC1, THOC2, THRAP3, TLE4, TLR1, TM9SF4, TMC6, TMED5, TMEM131, TMEM161B, TMEM229B, TMEM243, TMEM250, TMEM63A, TMTC3, TNFRSF10C, TNFRSF1A, TNFRSF1B, TNRC18, TNRC6A, TOMM7, TPCN1, TPP2, TRADD, TRAF1, TRAF3IP3, TRAF5, TRAPPC14, TRIM28, TRIM4, TRIM58, TRMT13, TRMT44, TRMU, TRNAU1AP, TRPM7, TRRAP, TSC2, TSLIG3B, TTC14, TTC3, TUBB1, TUBGCP6, TXNDC5, UBA1, UBA3, UBA5, UBE2D3, UBE2G2, UBE2Q2, UBE2R2, UBL4A, UBN1, UBR3, UBR4, UBXN2B, UBXN4, UBXN6, UFM1, UPF1, UPF3A, URI1, USP11, USP19, USP24, USP32, USP47, USP5, UTP20, VCAN, VCF1, VCP, VDAC1, VILL, VPS11, VPS13D, VPS39, VPS51, VSIR, WASF2, WASHC4, WDFY3, WDR3, WDR33, WDR36, WDR46, WDR73, WDR75, WDR82, WNK1, XPO4, XPO6, XRCC6, XYLT2, ZAP70, ZBED5, ZBTB40, ZBTB41, ZBTB48, ZBTB6, ZCCHC4, ZDHHC18, ZER1, ZFC3H1, ZFYVE16, ZKSCAN8, ZNF106, ZNF148, ZNF248, ZNF317, ZNF318, ZNF335, ZNF451, ZNF460, ZNF510, ZNF529, ZNF550, ZNF592, ZNF621, ZNF623, ZNF644, ZNF75A, ZNF76, ZNF782, ZNF783, ZNF800, ZNF862, ZNFX1, ZRANB2, ZZEF1, ZZZ3

Column: media-1.xlsx-12-KeyDrivers-Key_Driver_Gene_symbol
Genes (875): AAK1, ABCC10, ABCD4, ABLIM1, ABR, ACACA, ACAD9, ACAP3, ACLY, ACSL1, ACSL4, ACTN1, ADAR, ADSL, AFF3, AFF4, AGO1, AGO4, AHCYL2, AHNAK, AK2, AKNA, AKT2, AKT3, ALDH1A2, ALDOA, ALG13, ANAPC4, ANK1, ANKLE2, ANKMY1, ANKRD11, ANKRD49, ANKRD50, ANKRD52, ANKZF1, ANPEP, ANXA11, AP1M1, AP1S2, AP2A2, APBB1, APPL2, AQP9, ARAP1, ARFGEF2, ARHGAP25, ARHGAP26, ARHGAP27, ARHGEF1, ARHGEF12, ARHGEF3, ARHGEF9, ARID1A, ARID3A, ARID4A, ARPC3, ARPC4, ASB1, ASCC2, ATG16L2, ATMIN, ATP5F1A, ATP5MC2, ATP5PB, ATP6V0B, ATP6V1B2, ATP7A, ATP8B1, ATP8B2, ATR, ATRX, ATXN2L, ATXN7L1, AURKA, B2M, BANK1, BCL11B, BCL2L1, BCLAF1, BDP1, BEST1, BIRC6, BLTP3B, BMS1, BNIP3L, BRD2, BRD4, BRD9, BRF1, BRWD3, BUB3, C1orf21, C5AR1, CABIN1, CACUL1, CAMK2G, CAMK4, CAPN10, CARD11, CASP8AP2, CBL, CCDC142, CCDC39, CCDC88C, CCDC91, CCNC, CCND2, CCNL2, CCR7, CD22, CD226, CD46, CD6, CDC16, CDC34, CDC42BPA, CDK10, CELF2, CENATAC, CEP128, CEP250, CEP290, CEP350, CEP57, CHD4, CHD6, CHMP7, CHPF2, CIITA, CISD2, CLASP2, CLC, CLEC2D, CLINT1, CLK1, CLNS1A, CLSTN1, CMIP, CMTM6, CNOT6L, CNPPD1, COMMD8, COP1, COPG1, COPS8, COX4I1, COX6C, COX7A2, COX7B, CPSF6, CRBN, CSAD, CSF1R, CSF2RB, CSF3R, CSNK1D, CSNK1G3, CSNK2A2, CSTA, CTBP1, CUL9, CXXC1, CYB5R4, CYBB, CYCS, CYFIP1, CYRIB, DAZAP1, DCAF1, DCAF16, DCAF17, DCAF5, DCAF7, DCP2, DCUN1D1, DDB1, DDOST, DDX56, DENND11, DENND3, DENND4A, DGKD, DGKZ, DHX30, DHX36, DIDO1, DIS3L2, DLG1, DMTN, DNAH1, DNAJB14, DNAJB9, DNAJC10, DOCK2, DOCK5, DOK3, DOP1A, DPF2, DPYSL2, DUS1L, DYNC1H1, DYRK2, DYSF, E4F1, EDF1, EEF1A1, EEF1B2, EEIG1, EFTUD2, EGLN1, EHBP1, EHMT2, EIF3E, EIF3G, EIF3I, EIF4A2, EIF4B, EIF4EBP2, ELAC2, ELAVL1, ELL, ELP2, EMC1, EMC10, EPB41, EPB42, EPRS1, ERC1, ERCC5, ERGIC2, ESYT1, ETS1, ETV6, EVL, EXOSC2, FAAP100, FAM219B, FAM78A, FBXL3, FBXL5, FBXO25, FCAR, FCGR2A, FCGRT, FCMR, FCRL1, FGD2, FGFR1OP2, FKBP8, FMNL1, FNBP4, FNIP1, FOXK1, FOXP1, FPGS, FRY, FTO, FUBP1, FURIN, FUS, FYCO1, FYN, FZD1, G2E3, GALNS, GANAB, GBF1, GCA, GCNT4, GEMIN4, GGA2, GIGYF1, GLG1, GLI1, GLIPR2, GLOD4, GLRX5, GLUD1, GMIP, GMPR, GNAI2, GNAZ, GOT2, GPAA1, GPATCH8, GPBP1, GPS1, GRK3, GTF3C1, GTF3C3, HDC, HEATR1, HEATR5B, HELZ2, HEMK1, HERC5, HIGD1A, HMGCR, HNRNPA1, HNRNPA3, HNRNPH1, HPS4, HRH4, HSPA9, HUWE1, IBTK, IFIT3, IFNGR2, IGF2R, IKZF1, IL17RA, IL27RA, IL6R, ILF2, ILF3, IMPDH1, INTS10, IPO5, IPO7, IPO9, IRAK3, IRF5, IRF8, ITFG2, ITGB2, ITPKB, JADE2, JAK1, JMJD1C, JPT1, JRK, KANSL2, KANSL3, KCNH7, KDM2B, KDM6A, KHDC4, KIAA0232, KIF13A, KIF15, KIF20B, KIF21A, KIF22, KLF12, KLF13, KLF7, KLHL21, KLRD1, KNL1, KPNA5, KRIT1, L3MBTL1, LAMP1, LAMP2, LATS1, LCOR, LCP1, LDLRAP1, LENG8, LETMD1, LIMK2, LITAF, LONP1, LRBA, LRCH3, LRIG2, LRP1, LRP10, LRPPRC, LRRC14, LRRK2, LSP1, LUC7L, LUC7L3, LY9, LY96, LYN, LYST, LZTR1, MADD, MAFB, MAML1, MAP3K11, MAP3K3, MAPK14, MBD3, MBOAT7, MBTPS1, MBTPS2, MCF2L, MCM3, MCM3AP, MDN1, MED14, MED15, MESD, METTL3, MFAP3L, MGA, MIER3, MIMS2, MKLN1, MMS19, MOB2, MOB3A, MORC2, MPP1, MPRIP, MRPL20, MRPL3, MRPL35, MRPS14, MRPS21, MRPS25, MRPS5, MRTFB, MSI2, MSL1, MSN, MT-ND2, MT-ND6, MTA2, MTOR, MTR, MTX3, MUC5B, MUC6, MX2, MXD1, MXD4, MXI1, MYBL1, MYH9, MYNN, MYO1F, MYO9A, MYO9B, MYRF, NAA15, NAA25, NABP1, NADK, NAGA, NAMPT, NAT10, NBEAL2, NCBP1, NCF2, NCF4, NCOA1, NCOA2, NCOR1, NDUFA1, NDUFA10, NELFB, NEU4, NFAM1, NFATC2, NIBAN3, NIPAL3, NISCH, NLRC3, NMD3, NOP58, NPM1, NSD1, NUCLEOLIN, NUFIP2, NUMB, NUP133, NUP155, NUP160, NUP188, NUP210, NUP54, NUP85, NUSAP1, OAS2, OBSCN, OGA, OGFOD1, ORMDL1, OSBPL2, OTUD3, OXNAD1, PACS1, PACS2, PAK2, PAN2, PAQR8, PARP1, PARP9, PAXBP1, PBRM1, PCID2, PCNX3, PCSK7, PDCD10, PDCD11, PDCD2, PDE12, PFDN5, PFKL, PHF14, PHIP, PHLPP2, PHRF1, PI4KA, PIBF1, PIEZO1, PIK3CA, PIK3CD, PINK1, PIP4K2A, PKD1, PLCG1, PLRG1, PLXNB2, PNISR, PNPLA8, POFUT4, POGK, POLG, POLR1A, POLR1E, POLR2A, POLR3A, POLR3E, POT1, POU2AF1, PPIA, PPP1R12A, PPP1R3B, PPP2R2A, PPP2R2B, PRCP, PRF1, PRKACB, PRKAR2B, PRKCD, PRKCH, PRMT7, PRP4K, PRPF38B, PRPF39, PRPF40A, PRPF8, PRRC2A, PRRC2B, PSAP, PSMA5, PSMD14, PSTPIP1, PTBP3, PTCD3, PTDSS1, PTGS1, PTPN6, PTPRA, PTPRCAP, PTPRE, PUF60, PWP2, QPCT, R3HDM1, RABGGTB, RACK1, RAF1, RALGAPB, RANBP10, RANBP6, RARA, RASA1, RASA3, RASAL3, RASGRP1, RASSF4, RBM10, RBM12, RBM14, RBM15B, RBM39, RBMX, RC3H1, RCAN3, RELT, REPS2, RFTN1, RHOH, RIN2, RNF10, RNF149, RNF213, RNF24, RNF4, RNH1, RORA, RP2, RPAIN, RPAP1, RPL13, RPL13A, RPL18, RPL19, RPL23, RPL24, RPL26, RPL3, RPL31, RPL34, RPL35, RPL36, RPL5, RPL6, RPL7, RPL7A, RPS15A, RPS21, RPS24, RPS25, RPS27, RPS29, RPS3A, RPS5, RPS6, RPS6KA1, RPS7, RPUSD4, RRBP1, RRM2B, RRP8, RSL24D1, RSRC2, RTTN, RUNX3, S1PR5, SAMD3, SAMD4B, SART3, SBDS, SBF1, SCRIB, SDAD1, SDCBP, SEC16A, SEC24C, SEC61A1, SELENOH, SERPINA1, SETD5, SETDB2, SFI1, SFPQ, SFSWAP, SFXN1, SGSM2, SH2B3, SH2D1B, SH3BGRL2, SH3BP2, SHLD2, SHOC2, SHPRH, SIGIRR, SIGLEC8, SIK2, SIPA1L3, SKIC8, SLC12A6, SLC19A1, SLC1A5, SLC22A4, SLC25A39, SLC25A45, SLC27A4, SLC38A1, SLC39A10, SLC43A2, SLC44A2, SLC4A1, SLC4A7, SLC6A6, SLC7A7, SLCO3A1, SMC5, SMPD3, SMYD2, SNRNP40, SNRNP70, SNX17, SOCS4, SORL1, SOS2, SP110, SP3, SPAG9, SPECC1, SPON2, SPOPL, SPTA1, SPTAN1, SPTBN1, SRCAP, SRRM1, SRRT, SRSF10, SRSF11, SRSF7, SSH1, SSRP1, ST6GAL1, STAT2, STAT3, STAT4, STIL, STK10, STRBP, STRN, STX3, SUSD3, SUZ12, SWAP70, SYNCRIP, SZT2, TAOK1, TAOK2, TASOR2, TATDN2, TBC1D15, TBK1, TBX21, TCERG1, TCF12, TCF20, TCF7, TECPR2, TESPA1, TET2, TEX10, TEX264, TFEC, TGFBI, TGFBR3, THOC1, THOC2, THRAP3, TLE4, TLR1, TM9SF4, TMC6, TMED5, TMEM131, TMEM161B, TMEM229B, TMEM243, TMEM250, TMEM63A, TMTC3, TNFRSF10C, TNFRSF1A, TNFRSF1B, TNRC18, TNRC6A, TOMM7, TPCN1, TPP2, TRADD, TRAF1, TRAF3IP3, TRAF5, TRAPPC14, TRIM28, TRIM4, TRIM58, TRMT13, TRMT44, TRMU, TRNAU1AP, TRPM7, TRRAP, TSC2, TSLIG3B, TTC14, TTC3, TUBB1, TUBGCP6, TXNDC5, UBA1, UBA3, UBA5, UBE2D3, UBE2G2, UBE2Q2, UBE2R2, UBL4A, UBN1, UBR3, UBR4, UBXN2B, UBXN4, UBXN6, UFM1, UPF1, UPF3A, URI1, USP11, USP19, USP24, USP32, USP47, USP5, UTP20, VCAN, VCF1, VCP, VDAC1, VILL, VPS11, VPS13D, VPS39, VPS51, VSIR, WASF2, WASHC4, WDFY3, WDR3, WDR33, WDR36, WDR46, WDR73, WDR75, WDR82, WNK1, XPO4, XPO6, XRCC6, XYLT2, ZAP70, ZBED5, ZBTB40, ZBTB41, ZBTB48, ZBTB6, ZCCHC4, ZDHHC18, ZER1, ZFC3H1, ZFYVE16, ZKSCAN8, ZNF106, ZNF148, ZNF248, ZNF317, ZNF318, ZNF335, ZNF451, ZNF460, ZNF510, ZNF529, ZNF550, ZNF592, ZNF621, ZNF623, ZNF644, ZNF75A, ZNF76, ZNF782, ZNF783, ZNF800, ZNF862, ZNFX1, ZRANB2, ZZEF1, ZZZ3
